Paper: PMC11240421
Source: Rummagene, which extracts columns of genes from supplementary tables. Genes are given as human symbols even where the study used another organism, and not in the table's order.

Column: cancers-16-02436.nxml-Table_2-Isoform
Genes (6): CSNK1D, CSNK1G1, CSNK1G2, CSNK1G3, CSNK1A1, CSNK1E
